Gene lists read by software from the paper's tables and supplementary files (Rummagene). Names were converted to human gene symbols, whatever the organism studied; row order is not kept.

Genes (99): ABCA1 ACSS1 ADAM19 APH1B ARHGEF40 BARD1 BLVRA BMAL2 C14orf93 CA13 CAMTA2 CBFA2T3 CCDC150 CCDC62 CCDC88B CCSAP CD58 CDK4 CDK5R1 CDKN2A CHLSN CNTROB COL11A2 CTIF CUL9 DDAH2 DOK7 DZIP1L EIF2AK2 ESR1 F3 FAM20B FGF11 FOXP4 GLRX GNB5 GNG12 GSTA4 HEY1 HHATL HLA-DOA HPS4 IL21R ISG20L2 KAT6B KCNE3 KCNT2 LANCL1 LRRIQ4 MAL2 METTL25B MNT NME1-NME2 OLIG2 PEPD PGBD5 PPARG PXYLP1 RAB11FIP3 RAB29 RARA RCAN3 RREB1 RTN3 SEC14L1 SEMA6C SENP8 SERP2 SIRAL2 SLC35D4 SMAD2 SPRY4 SRCIN1 SRM STAU2 STRADA TAF1D TBC1D14 TCEANC2 TENM2 TESMIN THAP6 TMEFF1 TMEM59 TMEM62 TMEM97 TNNI2 TRAF5 TRAPPC1 TRIM61 TUBA4A TUBA4B TUT4 UCN3 ZCCHC8 ZDHHC11 ZFTA ZNF345 ZNF790
Column: 12920_2020_770_MOESM9_ESM.txt--GeneSymbol
Caption: genomic annotations, which obtained 105 genes near these methylation sites, as shown in Table **S9**  Additional file 9: Table S9. Genome annotation of methylation sites. One hundred nineteen methylation sites were subjected to genomic annotations which obtained 105 genes near these methylation sites

Paper: PMC7447581
